Source: Rummagene, which extracts columns of genes from supplementary tables. Genes are given as human symbols even where the study used another organism, and not in the table's order.

Genes (16): CTHRC1, NOX4, SPARC, COL4A1, FBXO32, TIMP1, COL5A2, MMP9, KIF4A, COL1A1, SFRP4, HEYL, TREM2, GPX3, SPP1, BGN
Column: jcav12p3277.nxml--Gene_symbol
Caption: Through PPI network construction and module analysis of DEGs (Figure 2A), we found **1**  Functional role of 16 hub genesBGNCOL1A1COL4A1COL5A2NOX4SPARCHEYLSPP1TIMP1CTHRC1TREM2SFRP4FBXO32GPX3KIF4AMMP9

Paper: PMC8100818
